Paper: PMC2912917
Source: Rummagene, which extracts columns of genes from supplementary tables. Genes are given as human symbols even where the study used another organism, and not in the table's order.

Column: 1743-7075-7-56-S1.XLS-Sheet1-Additional_file_1_Table_S1_table_of_significantly_altered_genes_as_identified_in_R_from_microarray
Caption: and the list of genes identified as significantly modified are shown in Additional file **1**  Additional file 1Table S1. Table of significantly altered genes as identified in R from microarray. A table showing all the significantly modified genes as identified in R from microarray data at each time point along with their corresponding p-value, adjusted p-value, GenBank ID, Unigene ID and a gene description  Click here for file
Genes (617): AADAC ABCD1 ABHD2 ACAA1 ACADS ACADSB ACADVL ACP5 ACSL1 ACSL4 ACTA1 ADAMTS1 ADAR ADCY1 ADORA1 ADRA1B AGPAT2 AGR2 AGT AHNAK AHSG AK2 AKAP1 AKAP17A ALDH1A3 ALDH3A1 ALDH5A1 ANP32A ANXA13 ANXA3 ANXA7 AP1M2 AP1S1 AP3D1 AP3S1 ARHGDIG ARL3 ARNT ARPC5 ARPP19 ARVCF ASNS ASPH ASS1 ATF3 ATF5 ATP1B1 ATP8B1 ATRX AURKA AVPR1B B4GALT1 BCAS1 BCCIP BCL2L13 BECN1 BHLHE40 BIN2 BLMH BNIP1 BRD2 BRD4 BRI3 BTK BUB1 BZW2 C5AR1 CA11 CA7 CALR CALU CAMK2G CAMKK2 CASP9 CBX1 CBX3 CBX6 CCL7 CCNT2 CCRL2 CD37 CDC14B CDC42 CDK7 CDKN1A CDKN2D CDKN3 CEL CELF1 CEMIP2 CHD1 CHEK1 CHGB CHMP4A CHN1 CHRND CHST4 CLASRP CLDN7 CLPS CLU COMMD5 COMMD9 COMP COPA CPNE3 CPNE5 CRHR1 CRYGB CSPG4 CSPG5 CTAG1B CTAG2 CTBP2 CTRC CTSC CWC15 CXCL13 CXCL3 CXCR2 CYP1A1 CYP1A2 CYP2C9 CYP39A1 CYP4A11 CYTIP DBT DCTD DDX39A DDX3X DGKZ DHCR7 DIAPH1 DIO3 DLST DLX4 DNAJB6 DNPH1 DNTTIP2 DPEP1 DPT DRD4 DUOX2 DUSP10 DUSP14 DUT DVL1 DVL3 DYNLL1 E2F2 EFEMP2 EIF1 EIF2B2 EIF2B5 EIF3L EIF4E2 ELAVL3 ENC1 ENO1 ENO2 EPHA1 EPHB4 ERF ESF1 ETS2 EVX1 FABP2 FABP6 FAM216A FAM3C FASN FBP1 FBXW2 FCN1 FDFT1 FFAR2 FGD1 FGF4 FLNA FMR1 FNTA FOXA1 FOXC1 FOXN2 FSTL1 FUT7 FXR2 GAS2L1 GCK GDA GDF15 GIGYF2 GIPR GIT1 GJA8 GJB1 GLI1 GLP2R GNAI1 GNE GNG5 GPR31 GPR42 GPR45 GRIN1 GSE1 GSKIP GSS GTF2I GUCY2D GYG2 H1-0 H1-3 H1-4 H1-5 H2AC17 H2AC18 H2AC4 H2AC7 H2BC14 H2BC3 H2BC9 H3C1 H3C11 H3C12 H3C14 H3C4 H3C8 H4C11 H4C14 H4C7 H4C9 HAAO HAS2 HAS3 HAUS5 HBA2 HBEGF HBG1 HEY1 HIBCH HK1 HMGA2 HMGCR HMGCS1 HMMR HMOX1 HNRNPA3 HNRNPDL HNRNPH1 HOXA4 HOXA9 HOXC4 HOXC9 HOXD9 HSD17B2 HSPBP1 HTR5A HYAL3 ICAM3 ID1 ID2 IDH1 IDI1 IFNGR1 IGFBP1 IGSF6 IKZF3 IL12RB1 IL15RA IL4R ILF2 IMMT INSIG1 IPO5 ISG20 ITGA5 ITGBL1 ITPKA IVNS1ABP JAG1 JUND KCNA4 KCNG2 KCNJ13 KCNJ9 KDELR3 KHSRP KIR2DS4 KLC1 KLF10 KRT10 KRT20 KRT7 LAMB3 LAMC1 LECT2 LIPE LMO4 LRP8 LRPPRC LSM6 MACF1 MAFK MAG MAGED1 MAP2K7 MAP3K10 MAP3K6 MAP7 MAPK14 MAPK4 MAPK6 MAPK8 MAPKAPK5 MAPRE3 MCM2 MCM6 MCM7 MDM4 MED16 MGAT3 MIA MMP10 MN1 MNT MPP2 MPZ MRPL23 MT1B MTA1 MTRR MVD MYBPH MYO10 MYO18A MYO1A MYO1E MYO3A MYOD1 MYOF MYOM2 NAP1L3 NDRG1 NDUFA9 NDUFB1 NDUFS4 NDUFV2 NEDD8 NEFH NEFM NFIC NFKBIA NFU1 NINJ1 NIPSNAP2 NKX2-1 NKX2-2 NKX2-5 NOL7 NPBWR1 NPEPPS NPY2R NR1H4 NR4A1 NRG2 NRP1 NSDHL NSG1 NUP153 NVL OAS2 OR2H2 ORC5 P2RX2 PA2G4 PACSIN2 PAK4 PAPSS2 PCMT1 PCSK2 PDGFA PDIA3 PEA15 PEX16 PHB1 PHKA1 PHKG1 PHOX2A PICALM PIGF PIGH PIK3C2B PIK3R1 PIK3R2 PIP5K1A PITPNM1 PLAT PLK2 PLP2 PMVK PODXL POLA2 POLQ POLR2D POLR2F POLRMT POP4 POU3F1 PPARD PPARG PPIG PPME1 PPP4R1 PREP PRICKLE3 PRKAG2 PRKAR1B PRKCZ PRKD2 PRKG1 PRKRA PRKX PROP1 PRSS23 PSCA PSMA6 PSMB2 PSMD10 PSMD12 PSMD13 PSME2 PSPN PTGER1 PTK7 PTPN1 PTPN12 PTPRS PTPRT PTTG1 PYY RAB11A RAB27A RAB35 RAB36 RAB6B RABGEF1 RABGGTB RAC2 RAD23A RAPGEF4 RARA RASAL1 RBPMS RELB RENBP RFC1 RGR RLF RNF10 RNF138 RORA RPP30 RRM1 RRP7A S100P SAE1 SCD SCO1 SCO2 SDC1 SDC4 SEC23IP SEC63 SECTM1 SEMA3F SEPHS2 SEPTIN7 SERPINB1 SGCA SGK1 SH2D1A SH3KBP1 SIGLEC7 SIX3 SKP1 SLC12A4 SLC16A3 SLC16A6 SLC20A1 SLC25A15 SLC25A27 SLC2A1 SLC31A1 SLC35A2 SLC35D2 SLC4A7 SLC6A6 SLC7A5 SLU7 SMARCC2 SMC1A SNRPF SNRPG SNX4 SORL1 SOX2 SOX3 SOX30 SOX9 SPEG SPG7 SPINT1 SPRR2B SPRY1 SQLE SQSTM1 SREBF1 SRRM1 SRSF11 SSR3 STARD3 STAT5A STK39 STX10 STX3 STX8 SULT1A1 SYP SYT5 TAB1 TAGLN2 TANK TAX1BP1 TBCC TBCE TCEA2 THRAP3 TIMM21 TJP2 TM4SF1 TM9SF2 TMBIM6 TMEM187 TMPRSS11E TNFRSF6B TNKS TOB1 TONSL TOX3 TP53TG5 TPD52 TPD52L2 TPM1 TPR TRDN TSC22D3 TSPAN3 TST TWF1 TXN2 TXNIP TXNRD1 TYMS U2AF2 UBA3 UBAP1 UBE2H UBL4A UBQLN2 UCHL5 UCN UCP2 UFL1 UGDH ULK1 UQCRC1 USP10 USP19 USP21 USP4 USP9X UTF1 UTP14C VAMP4 VAPB VAV2 VDAC3 VIL1 VNN2 VPREB3 VTN VWF WARS2 WIF1 XCL2 XPA XRCC2 XRCC4 XRN2 YWHAB YWHAG ZBTB16 ZC3H13 ZCCHC17 ZEB1 ZIC1 ZNF142 ZNF148 ZNF205 ZNF212 ZNF263 ZNF354A ZNF770 ZP2 ZRANB2 ZW10
